Paper: PMC11063555
Source: Rummagene, which extracts columns of genes from supplementary tables. Genes are given as human symbols even where the study used another organism, and not in the table's order.

Column: deae043_supplementary_table_s3.xlsx-Endometriosis-Unnamed_7
Genes (634): CNOT4 WLS DIP2B NEBL PKHD1 CLIC6 C8A OR2L8 TMPRSS5 MYO10 ANKRD61 HUWE1 CACNA1B OAS2 NBPF1 ASXL3 TECPR1 BRCC3 ZSCAN20 KIF20B SMARCAD1 IFNA17 KRT7 AK9 PLEC FUCA1 KANSL2 CNTLN TAS1R2 ACD ZNF91 SRGAP1 NUFIP1 ZIM3 GART PCNT OR2F2 MYH4 SALL4 SULT1A1 HELT ARHGEF40 DDX11 ACSM2A ATXN1 SLC25A6 CD33 PPIG PLCG2 TTC29 MYO7B NLRP5 KRTAP12-2 SNAP47 SH2B2 ABCA10 SSH1 GRIN3A TSPAN10 RELL2 ZNF880 REG3A KRTAP9-1 ZNF543 MUC5B GPAM MRPS9 FREM1 PTK2B USF3 DDX52 VPS13B DDX20 SACK1B PTPN13 CBFA2T3 TIAM2 ZEB2 CLDN8 GPR50 DNAJB13 ERCC5 SIGLEC1 EN1 SHROOM2 CHD9 LMTK1 KLHL2 FSD2 HSDL1 ITPRID1 SPATA31E1 APOBR TPSG1 TRAF3IP3 MED1 OR6N1 DKKL1 OR51I2 PCDHGA1 LILRA4 MTUS2 UACA HLA-C PEX5L OR52N4 ERMP1 LCE2B C16orf89 ANKRD31 CLEC2D USP21 POLQ CRACR2A GP6 C3 CYP4B1 OR5V1 STK31 ZNF106 FBXL13 DRD3 SEC16A BTN1A1 OGDHL COL23A1 PKHD1L1 YARS2 MTRR MATN4 RECQL4 CLGN ZNF527 PCMTD1 RPGRIP1 PCNX1 CCDC183 SYNJ1 TRPM1 SH3RF3 ANK2 TSBP1 ANKRD45 CENPF COL5A1 FAT3 PIK3C2G UPF3A OR5H1 RPAP1 TNN RB1 UBR3 GOLGB1 PCDHA2 OR4L1 DNAH7 KLF17 KNOP1 ANKHD1 CDH17 ZNF366 SYNE1 WDR81 C10orf62 HLA-DQA1 CEP164 ADAM9 ADGRB3 CCDC9 ATP1A4 RBM24 C19orf84 OR8U1 ANKS1B HLA-DQA2 DNAH10 MAN2B1 FGFR4 FAM151A DENND4B CAPN7 DMKN OR5M3 ECM1 C11orf68 P2RX6 CRACD MROH2B PNMA2 KCNMB1 NEGR1 OR12D2 PAIP1 CARD8 KRTAP5-5 USP17L18 SIGLEC5 FEM1B COL4A6 SNRPN DCHS2 MAP3K20 H6PD TMEM131L PRR14 KRTAP5-8 ANKRD34C PLK5 ZNF554 LCE5A MMS22L DNAAF5 OTUD7B OR9A2 SMARCA2 RP1L1 ACTN3 TPTE2 MBD5 CCDC60 MKI67 L2HGDH PTPRD TAS2R43 TLR3 SAMSN1 DLC1 HLA-B FAM120B ACTL9 CHL1 PIWIL3 CDH23 CPOX SSTR4 SIRPG AP2A1 NMUR2 BRCA2 OR52M1 LRRC38 APBB1IP EPRS1 G6PD ZAN MYO3A MYO9A FNDC9 HERC2 AIFM1 LDAF1 ZNF174 TGM4 ZBBX MSH6 HLTF JSRP1 OR5W2 SLCO1C1 PM20D1 CCDC50 HLA-F IGSF5 BRIP1 STK11 KRT27 HOMEZ LILRA1 OR14I1 BRDT NES LAMC1 MUC16 PTPN12 MUTYH TMC2 CUX1 PPM1N RGPD3 OR51B5 DMD GCNT1 KRT40 OR5H6 WDHD1 MPHOSPH10 MTNAP1 PEAR1 JUP DESI1 AGTR2 ADCY3 PRG4 VWA8 SPEG KRT24 ZNF317 FAM161B WFDC1 ARVCF ZNF550 GSTCD ELK3 GEMIN4 OR51Q1 FGL1 OVCH2 MRNIP CDCP1 TMBIM1 CPAMD8 ZNF429 KLHL6 MROH7 ANKRD11 CCDC15 MYOM2 A2ML1 PTPRZ1 GFRA3 OR52N1 TMPRSS2 CAT PPP1R37 SON ATOH8 CSPG5 OR52I2 APOB MEFV KRTAP27-1 DSPP GPR78 DNAJC10 NBEA LRRC23 MYO7A ATP8B1 TAS2R20 HLA-DQB1 ANKRD36C PDE4DIP RNF43 KPLCE OR4D11 PHACTR4 FUCA2 SYTL3 RAP2A FRMD1 UIMC1 IGFN1 PDPR SLITRK3 BTNL2 KCNMA1 TTN OPA1 DNPEP BPIFA3 OR2A2 SNX19 ADGRG7 TENT5D ITPKB NMRK1 SHPK CRB2 KLHDC7A HLA-DRB5 ZSCAN32 KANK3 ASTL KPNA2 ZNF813 SDC1 TMC4 SLAMF9 SLC35D4 ZNF302 PYCR3 RDX VWA3A EP300 BBS4 OR10A2 P2RX7 IDO2 CSMD1 EHD4 SLC22A1 AQP1 MLN TSPAN18 SLC5A6 GLI3 LAMB1 SACS AMBRA1 CNTN6 ZNF66 SERPINA6 GTF2E2 SEMA4D ERICH3 MPHOSPH9 CPB2 RNASEL HIP1 GPRIN2 POGLUT3 CNDP1 ARID4A OBP2A MEIOB KSR1 VSIG10L MBTD1 ZNF835 SLC22A4 JAK1 HYKK GTF2IRD1 CPPED1 NEB MOS CHCT1 AGAP6 OR7G2 CAND2 NUTM2F FBN3 COL5A2 KRT77 FGB CFAP70 CX3CR1 DDX31 NRDC OR5P2 POLH LRRC63 LRRC26 ZNF565 MAP3K13 SNCAIP NPEPPS SHROOM3 RSAD1 TPH1 FAT1 OR10G3 OR2T8 CAPN8 MYH13 FNDC7 ZNF430 TINAG CC2D1A PRX KRAS USP1 PCTP NAP1L2 OR2T7 ANKRD30B UBE3B OR10P1 PRR14L NUDT19 DCTN1 IL17RB INTS7 FANCI SUFU CCSER1 CCDC181 CYLC1 MLLT3 AQP12A ZNF414 XIRP2 DCHS1 JMJD4 HOXB3 ANKRD35 LRRN3 ITGA4 ARHGAP33 SEC14L3 RHBG CCDC78 ADAMTSL1 PDIA6 MUC3A MYO1H SLC4A9 GIPC1 C2orf72 FIZ1 SPPL2A PEAK1 GPT NCOA1 CNGB3 ALDH1L1 PIGQ FLG CCDC66 ZNF577 SULT6B1 OR52N2 HEATR1 ADGRV1 OR10R2 ST3GAL3 STARD9 ADH1C LONRF1 ABCA4 MTHFD1 UBP1 HCN2 LTBP3 CHUK IRAK2 ATP12A TELO2 PTCHD3 FLVCR1 KIAA0586 PSG11 RABEP1 FIRRM POLR2J3 CTSZ ZNF804A MZF1 ERAP1 ANKLE1 OR52H1 TLR6 KCNJ12 ANKRD36 ACP2 TGOLN2 MAP2 LIPI GEN1 EPB41L4B SVEP1 ATP6V1C2 OR10S1 OR10X1 CAMKK2 IRF3 PLEKHH1 DOCK8 PPP3CA DLGAP3 USP53 NOM1 MMP8 ZC3H3 SMYD4 AFAP1 RNASE3 TFAP4 KIF19 SV2B PRR4 KCNK10 PLXNA3 CASD1 OR4K2 SEMA6D ACSBG2 RIPOR3 MC5R BST2 PIBF1 DNAH5 L3MBTL4 OR4B1 CXCL16 EEA1 KDM2A AP4B1 ANKRD12 REPIN1 PABPC1 HEG1 TMEM171 CHAT DNAAF1 ARL13A VPS13A PCDHGA2 HROB AMOTL2 CAPZA2 MYO18A KRT74 RGL3 CYP3A7 SLC60A1 SLC30A9 PABPC3 RAB8A CD276 TOGARAM2 RFPL3 C10orf53 CYP8B1 CCDC170 OR13G1 GSTA1 PRAME FAM184A NRAP MESP1 PANK2 PRUNE2 NUTM2D ICOSLG RASSF4 PLG NLRP14 TMEM52 CCDC180 TAB3 ZNF417 KLRF1

Column: deae043_supplementary_table_s6.xlsx-Shared_mutations-Supplementary_Table_S6_Non-silent_mutations_present_in_more_than_one_sample
Genes (53): ACTL9 ANKRD12 DDX31 NBPF1 LIPI C19orf84 CNTN6 CHD9 PCDHA2 CACNA1B DNAJC10 NEB NES KRAS GPRIN2 ZNF880 COL4A6 HLA-DQA2 AP2A1 KRTAP9-1 PIBF1 NRDC SDC1 MYH13 ZNF527 SHROOM2 NEBL HLA-DRB5 FSD2 HLA-B CAND2 KCNK10 STARD9 DMD TOGARAM2 LRRC38 DLGAP3 ARHGAP33 MTUS2 PLEC AGTR2 NBEA MOS EPRS1 KLHL2 STK11 NUFIP1 OPA1 SPEG DSPP SVEP1 GEN1 PKHD1L1

Column: deae043_supplementary_table_s6.xlsx-Shared_mutations-Unnamed_9
Genes (59): HLA-DRB5 ZNF880 DMD NRDC COL4A6 SDC1 CNTN6 LAMB1 CACNA1B OPA1 DLGAP3 LRRC38 ZNF527 NUFIP1 GPRIN2 KCNK10 FUCA1 SPEG SHROOM2 MTUS2 PKHD1L1 DNAJC10 SVEP1 SEC14L3 MOS KRTAP9-1 HLA-B PCDHA2 NES STARD9 STK11 ARHGAP33 CHD9 NBPF1 EPRS1 AGTR2 HLA-DQA2 DDX31 C19orf84 NBEA ACTL9 PLEC KLHL2 AP2A1 NEB LIPI ANKRD12 MYH13 CAND2 PIBF1 NEBL GEN1 TOGARAM2 ZNF174 TELO2 FSD2 KRAS DSPP APOBR
